Paper: PMC12464875
Source: Rummagene, which extracts columns of genes from supplementary tables. Genes are given as human symbols even where the study used another organism, and not in the table's order.

Column: CAM4-14-e71266.nxml-TABLE_3-Target_genes_in_OSCC
Genes (6): BCL2, DERL1, EGR1, KRAS, PRKCD, TWIST1
